Paper: PMC8551494
Gene lists read by software from the paper's tables and supplementary files (Rummagene). Names were converted to human gene symbols, whatever the organism studied; row order is not kept.

Column: main.nxml--Gene
Caption: 113 of the individuals were deemed to have strong candidate variants for their phenotype (**Table 3**)  Patients With Candidate VariantsNOTCH2NEK8COL4A3KANK4MYO1ENPHS2DLC1COL4A1INF2TRPC6APOL1NPHS1LAMA5CACNA1HSLC34A1CLCNKANPHP1
Genes (17): APOL1, CACNA1H, CLCNKA, COL4A1, COL4A3, DLC1, INF2, KANK4, LAMA5, MYO1E, NEK8, NOTCH2, NPHP1, NPHS1, NPHS2, SLC34A1, TRPC6

Column: mmc4.xlsx-Sheet1-Unnamed_1
Caption: Supplementary File 4 (xlsx)
Genes (29): APOA1, BICC1, C3, CASR, CFH, CHD1L, CLCN5, COL4A4, CUBN, FAM20A, FGA, FN1, GSN, HNF1B, INF2, ITGB4, LAMA5, NOTCH2, NUP205, PDSS2, PKD1, PMM2, PMPCA, SLC12A1, SLC22A12, SLC2A9, TMEM67, TNXB, UPK3A

Column: mmc5.xlsx-Sheet1-Gene
Caption: Supplementary File 5 (xlsx)
Genes (35): APOE, APOL1, ARHGAP24, CACNA1H, CFI, CLCN5, CLCNKA, CLDN16, COL4A1, COL4A3, COL4A4, COL4A5, CYP24A1, GATA3, GRHPR, HNF1B, INF2, JAG1, KANK4, LAMA5, MUC1, MYO1E, NEK8, NOTCH2, NPHP1, NPHS1, NPHS2, PKD1, SLC12A3, SLC34A1, SLC34A3, SMARCAL1, TRPC6, UMOD, WT1

Column: mmc3.xlsx-Exome-based_panel_346_genes-Gene_Symbol
Caption: Supplementary File 3 (xlsx)
Genes (345): ACE, ACTN4, ADAMTS13, ADCY10, AGT, AGTR1, AGXT, AHI1, ALG1, ALG8, ALMS1, ALPL, ANKS6, ANLN, ANOS1, APOA1, APOE, APOL1, APRT, AQP2, ARHGAP24, ARHGDIA, ARL13B, ARL6, ATP6V0A4, ATP6V1B1, ATP7B, ATXN10, AVP, AVPR2, B2M, B9D1, B9D2, BBIP1, BBS1, BBS10, BBS12, BBS2, BBS4, BBS5, BBS7, BBS9, BICC1, BMP4, BMP7, BSND, C2CD3, C3, CA2, CACNA1D, CACNA1H, CASR, CC2D2A, CD151, CD2AP, CD46, CDC5L, CEP104, CEP120, CEP164, CEP290, CEP41, CEP83, CFAP418, CFB, CFD, CFH, CFHR1, CFHR3, CFHR4, CFHR5, CFI, CHD1L, CHD7, CHRM3, CLCN5, CLCNKA, CLCNKB, CLDN14, CLDN16, CLDN19, CNNM2, COL4A1, COL4A3, COL4A4, COL4A5, COL4A6, COQ2, COQ6, COQ8B, CPLANE1, CRB2, CREBBP, CSPP1, CTNS, CUBN, CUL3, CYP11B1, CYP11B2, CYP24A1, CYP27B1, CYP2R1, DACH1, DCDC2, DDX59, DGKE, DGKH, DHCR7, DHTKD1, DLC1, DLG1, DMP1, DNAJB11, DSTYK, DYNC2H1, DYNC2I1, DYNC2I2, DZIP1L, E2F3, EGF, EHHADH, EMP2, ENPP1, EVC, EVC2, EYA1, F2, FAH, FAM20A, FAN1, FAT1, FGA, FGF20, FGF23, FGFR1, FGFR2, FLCN, FN1, FOXI1, FOXP1, FRAS1, FREM1, FREM2, FXYD2, GANAB, GATA3, GDNF, GFRA1, GLA, GLI3, GLIS2, GNA11, GPC3, GREM1, GRHPR, GRIP1, GSN, HNF1B, HNF4A, HOGA1, HPRT1, HPSE2, HSD11B2, IFT122, IFT140, IFT172, IFT27, IFT43, IFT52, IFT54, IFT57, IFT74, IFT80, IFT81, IGFBP7, INF2, INPP5E, INVS, IQCB1, ITGA3, ITGA8, ITGB4, JAG1, KANK1, KANK2, KANK4, KATNIP, KCNJ1, KCNJ10, KCNJ5, KIAA0586, KIAA0753, KIF12, KIF14, KIF7, KL, KLHL3, LAMA5, LAMB2, LMNA, LMX1B, LRIG2, LRP5, LYZ, LZTFL1, MAGED2, MAGI2, MEFV, MKKS, MKS1, MYH9, MYO1E, NEDD4L, NEK1, NEK8, NHERF1, NLRP3, NOTCH2, NPHP1, NPHP3, NPHP4, NPHS1, NPHS2, NR3C2, NUP107, NUP133, NUP160, NUP205, NUP85, NUP93, OCRL, OFD1, OXGR1, PAX2, PAX8, PBX1, PDE6D, PDSS2, PHEX, PKD1, PKD2, PKHD1, PLCE1, PLCG2, PLG, PMM2, POC1A, POC1B, PODXL, POMT2, PRKCSH, PRPS1, PTPRO, REN, RET, ROBO2, RPGRIP1L, SALL1, SALL4, SARS2, SCARB2, SCLT1, SCN10A, SCNN1A, SCNN1B, SCNN1G, SDCCAG8, SEC61A1, SEC61B, SEC63, SEMA3E, SGPL1, SIX1, SIX2, SIX5, SLC12A1, SLC12A3, SLC13A2, SLC17A5, SLC22A12, SLC26A1, SLC2A2, SLC2A9, SLC34A1, SLC34A3, SLC3A1, SLC41A1, SLC4A1, SLC4A4, SLC5A1, SLC5A2, SLC6A19, SLC7A13, SLC7A7, SLC7A9, SLIT2, SMARCAL1, SOX17, SOX9, SPP1, SRGAP1, TBC1D8B, TBX18, TCTN1, TCTN2, TCTN3, THBD, TMEM107, TMEM138, TMEM216, TMEM231, TMEM237, TMEM67, TNFRSF1A, TNXB, TRAP1, TRIM32, TRPC6, TRPM6, TRPV5, TSC1, TSC2, TTC21B, TTC8, TTR, UMOD, UPK3A, VDR, VHL, VIPAS39, VPS33B, WDPCP, WDR19, WDR35, WDR72, WDR73, WNK1, WNK4, WNT4, WT1, XDH, XPNPEP3, XPO5, ZMPSTE24, ZNF423

Column: mmc3.xlsx-Alport_Syndrome_Panel-Gene_Symbol
Caption: Supplementary File 3 (xlsx)
Genes (6): CD151, COL4A3, COL4A4, COL4A5, COL4A6, MYH9

Column: mmc3.xlsx-Cysts_Panel-Gene_Symbol
Caption: Supplementary File 3 (xlsx)
Genes (47): AHI1, ALG8, ALG9, ANKS6, BICC1, CC2D2A, CEP120, CEP290, CEP83, COL4A1, CRB2, CSPP1, GANAB, GLIS2, GLIS3, HNF1B, IFT172, INVS, IQCB1, JAG1, LRP5, MKKS, MKS1, NEK8, NOTCH2, NPHP1, NPHP3, OFD1, PAX2, PKD1, PKD2, PKHD1, PMM2, PRKCSH, RMND1, SEC61A1, SEC63, TMEM138, TMEM231, TMEM237, TMEM67, TSC1, TSC2, TTC21B, UMOD, VHL, WDR35

Column: mmc3.xlsx-FSGS_Panel-Gene_Symbol
Caption: Supplementary File 3 (xlsx)
Genes (53): ACTN4, ALG1, ANLN, ARHGAP24, ARHGDIA, CD2AP, COL4A3, COL4A4, COL4A5, COQ2, COQ6, CRB2, CUBN, DGKE, EMP2, FAN1, FAT1, FN1, GLA, INF2, ITGA3, ITGB4, KANK1, KANK2, KANK4, LAMB2, LMX1B, MAGI2, MYH9, MYO1E, NEIL1, NPHP1, NPHS1, NPHS2, NUP107, NUP205, NUP93, OCRL, PAX2, PDSS2, PLCE1, PMM2, PTPRO, SCARB2, SGPL1, SMARCAL1, STS, TBC1D8B, TRPC6, TTC21B, WDR73, WT1, XPO5

Column: mmc3.xlsx-Nephrolithiasis_Panel-Gene_Symbol
Caption: Supplementary File 3 (xlsx)
Genes (41): ADCY10, AGXT, ALPL, AP2S1, APRT, ATP6V0A4, ATP6V1B1, BSND, CA2, CASR, CLCN5, CLCNKA, CLCNKB, CLDN16, CLDN19, CLPB, CYP24A1, FAM20A, GNA11, GPHN, GRHPR, HNF4A, HOGA1, HPRT1, KCNJ1, LRP2, MAGED2, MOCOS, NHERF1, OCRL, SLC12A1, SLC22A12, SLC26A1, SLC2A9, SLC34A1, SLC34A3, SLC3A1, SLC4A1, SLC7A9, VDR, XDH

Column: mmc3.xlsx-Hypokalemia_Panel-Gene_Symbol
Caption: Supplementary File 3 (xlsx)
Genes (35): AP2S1, ATP6V0A4, ATP6V1B1, BSND, CA2, CACNA1D, CACNA1H, CACNA1S, CASR, CLCNKA, CLCNKB, CLDN16, CLDN19, CNNM2, EGF, FAM111A, FXYD2, GNA11, HNF1B, HNF4A, HSD11B2, KCNA1, KCNJ1, KCNJ10, KCNJ5, MAGED2, MAGT1, PCBD1, SARS2, SCN4A, SCNN1B, SCNN1G, SLC12A1, SLC12A3, SLC26A3
